Gene lists read by software from the paper's tables and supplementary files (Rummagene). Names were converted to human gene symbols, whatever the organism studied; row order is not kept.

Genes (13): HOMER3, GRIA2, MAPK3, GRIN2A, GRIN1, GRM3, GRIA1, SLC1A2, HOMER2, GRM1, GRIA4, SLC1A3, HOMER1
Column: 41380_2022_1539_MOESM1_ESM.docx-3-Gene_Name
Caption: The role of SHANK**1**  Supplementary information

Paper: PMC9205781
